Paper: PMC6131146
Gene lists read by software from the paper's tables and supplementary files (Rummagene). Names were converted to human gene symbols, whatever the organism studied; row order is not kept.

Column: 41467_2018_6098_MOESM6_ESM.xlsx-Sheet1-Unnamed_4
Caption: from 20 samples from 12 lesions. Time interval between first and last sampling was 57–**3**  Supplementary Data 3
Genes (523): A2M, AAGAB, ABAT, ABCA10, ABCA13, ABCA2, ABTB2, ACAN, ACOT4, ACVR1, ADAM29, ADAMTS14, ADAMTS17, ADGRG4, AFF2, AFTPH, AHNAK, AKAP17A, AKT3, ALMS1, ALOX15B, ALPK2, ANK3, ANKAR, ANKRD11, ANKRD18A, ANKRD30A, ANKRD31, ANKRD50, ANO2, ANO5, ANO7, AOC3, APLP2, ARFGEF2, ARHGAP21, ARHGEF17, ARID2, ARSD, ASB12, ASNS, ASPM, ATF7IP2, ATM, ATP11C, ATP2A1, ATP7A, ATRX, B4GALT6, BCAR1, BCAR3, BCOR, BCORL1, BICD2, BLNK, BRCA2, BRD1, BRD10, BRWD1, BSN, C16orf89, C20orf203, C2orf69, CACNA1D, CACNA1I, CACNG2, CALN1, CAMSAP2, CBL, CBLN1, CCDC62, CCDC66, CCDC8, CD209, CD9, CDC42EP2, CDH15, CDH17, CDH19, CELF1, CEMIP2, CEP135, CFAP100, CHAF1B, CHEK2, CHMP4C, CHST14, CILP, CIMIP4, CKAP4, CLEC7A, CLUH, CMIP, CNTN3, CNTNAP2, CNTNAP3B, COL6A2, CORIN, CORO1B, CORO7, COX6A2, CPLANE1, CPN2, CRB2, CRISP1, CRPPA, CRTC2, CSMD1, CTAGE6, CTBS, CTDNEP1, CTDSPL2, CTNNA2, CTSC, CXADR, CYP4B1, CYP7B1, DCAF4L2, DCAF8L2, DCHS2, DCT, DDX21, DDX60, DGKB, DIDO1, DISP2, DLL4, DMD, DMXL2, DNAH10, DNAH6, DNAH7, DNAH9, DNAI3, DOK5, DTWD2, EBF1, EGF, EGFR, EHHADH, EIF4EBP2, EIF4G1, EMCN, EMD, EPB41L5, EPHA10, EPHB3, EPS8L1, EQTN, ERBB3, ERICH3, ERICH6B, ESF1, ESRRG, EXD1, EXOC4, EXOC6, EXOSC2, F13A1, FA2H, FAM135B, FANCM, FASN, FAT1, FBF1, FBP1, FBXL8, FEM1B, FGD3, FHOD3, FLT4, FLYWCH1, FMO1, FNDC1, FOXG1, FREM1, FRMD1, FRMD5, FRY, FSD1, FZD4, GCN1, GDPD4, GFM1, GIT2, GK, GPR139, GPR157, GREB1, GREB1L, GRIK2, GRIP1, GRK1, GRM2, GTPBP4, H2AC20, H2BC12, H2BC14, HAP1, HAUS7, HCFC1, HDAC6, HEATR5A, HEG1, HERC2, HLA-DRB1, HLA-DRB5, HLTF, HPS3, HPS6, HSD17B2, HTR3E, IBTK, IDH2, IFNGR1, IFRD1, ING3, INTS1, INTS6L, IRF2BP2, IRF4, IST1, ITGAL, ITGAX, ITIH5, IZUMO4, JADE3, JAKMIP1, JAKMIP3, JCHAIN, KANSL1, KAT6B, KBTBD6, KCNA10, KCNA5, KCNK6, KCNQ4, KCNU1, KIAA1549, KIF13A, KIF26B, KIF2C, KLF14, KLHL17, KLHL18, KLHL4, KNDC1, KRT18, KRT19, KRT36, LANCL3, LGR4, LHCGR, LIN7A, LPO, LRFN4, LRIG2, LRPPRC, LRRC17, LRRCC1, LYLDT1, MAGED1, MAGEE2, MAMDC2, MAT1A, MDGA2, MED12, MEX3C, MFHAS1, MICAL2, MOCS1, MOG, MRI1, MST1R, MTTP, MUC12, MYBPC2, MYH14, MYO5B, MYO9B, MYOF, MYOM1, MYRFL, NAPSA, NAV3, NBEAL2, NEXMIF, NFAT5, NHS, NIPBL, NLGN1, NLRP11, NLRP8, NME3, NOX5, NPAS1, NRG1, NRK, NRXN1, NRXN3, NSD1, NUAK1, NUCLEOLIN, NUP153, NUTM2B, ODC1, OGFOD1, ONECUT1, OR11G2, OR2L3, OR2T4, OR4K1, OR52A1, OR52B2, OR52D1, OR5B3, OR5H6, OR5I1, OR5M1, OR6Q1, OSBPL10, OSR2, PBK, PCARE, PCDHA2, PCDHA8, PCDHB7, PCED1A, PCLO, PDE3A, PDE4C, PDE4D, PDE4DIP, PDE9A, PDIA5, PGM3, PHF19, PI4KB, PIEZO1, PIGM, PIGV, PIK3C2G, PIK3R2, PLA2G4C, PLCB1, PLCB2, PLCD1, PLCXD1, PLEKHA5, PLEKHH3, PLK5, PLS1, PODXL, POLR2A, POT1, POU3F4, PPEF2, PPP1R36, PPP2R2C, PPP2R3B, PPRC1, PRAG1, PRDM13, PRKCI, PRKRA, PROM1, PROX1, PRPF6, PRR14L, PSORS1C1, PTEN, PTGFR, PTGFRN, PTPN12, PTPRB, PTPRU, PTPRZ1, PURB, R3HDM1, RALGAPA2, RASSF4, RBM15, RELN, RIMKLA, RIPOR3, RNF31, RNF43, RNPEP, RP1, RPL6, RPS6KB2, RPUSD3, RTKN2, RTL1, RUFY3, SACK1G, SAXO2, SCN2A, SCNN1B, SEC31A, SEMA6B, SIPA1L3, SLC17A8, SLC25A40, SLC28A1, SLC39A11, SLC44A5, SLC7A3, SLC8A1, SLF1, SMC2, SMTN, SND1, SNIP1, SNRNP200, SPAG1, SPATA21, SPATA31D1, SPATA31G1, SPHKAP, SPTBN4, SRA1, SRP72, SSC5D, SSX5, STAT5A, STON1-GTF2A1L, SUFU, SUPT20HL1, SVOP, SYNC, SYNE1, SZT2, TAAR5, TAL1, TAOK2, TARBP2, TARS3, TAS1R2, TASOR, TCHH, TCN2, TCOF1, TEX19, TEX55, TGFBR3, THADA, TMCO4, TMEM182, TMEM39B, TMEM63B, TMEM64, TMX4, TNFAIP3, TNFRSF14, TNS3, TP53, TPM1, TPTE, TRAF2, TRAPPC10, TRIM21, TRPC7, TRPM6, TSLP, TSPOAP1, TTC14, TTC27, TTC39C, TTN, TUT7, UAP1L1, UBAC1, UGT2B15, UGT2B4, UGT3A1, USP34, USP40, USP42, USP54, VIPR2, VPS13B, VWDE, WBP2, WDFY3, WDFY4, WDR35, WDR81, WFDC10A, WFS1, WIPF1, WNK4, WNT5B, WNT6, WRAP73, WWP1, YIPF3, ZBED4, ZBTB16, ZBTB20, ZBTB8B, ZCCHC18, ZFAND4, ZFHX4, ZKSCAN3, ZMYND15, ZNF132, ZNF148, ZNF211, ZNF280A, ZNF282, ZNF444, ZNF507, ZNF518B, ZNF527, ZNF543, ZNF681, ZNF683, ZNF735, ZNF804A, ZNF816, ZNF843, ZSCAN10
